Paper: PMC5541777
Source: Rummagene, which extracts columns of genes from supplementary tables. Genes are given as human symbols even where the study used another organism, and not in the table's order.

Column: v1.xml-Table_4-Gene
Genes (7): FHL5, LRP1, NPFF, TARBP2, TBXT, TRPM8, UFL1
